Paper: PMC11149489
Source: Rummagene, which extracts columns of genes from supplementary tables. Genes are given as human symbols even where the study used another organism, and not in the table's order.

Column: main.nxml--Unnamed_0
Genes (12): BAG3, EFNB2, FOXJ1, GAPDH, HBEGF, IL6R, IL6ST, NFATC2, PDP1, SLC16A1, SNW1, USP38
